Paper: PMC4943959
Gene lists read by software from the paper's tables and supplementary files (Rummagene). Names were converted to human gene symbols, whatever the organism studied; row order is not kept.

Column: Table_1.DOCX-0-Gene
Caption: were designed with MethPrimer (Li and Dahiya, 2002) and are provided in Supplementary Table **S1**  Click here for additional data file
Genes (8): AGAP1 ASPA CDK20 CSNK1D EDARADD FUT3 HSD3B7 ITGA2B
